Source: Rummagene, which extracts columns of genes from supplementary tables. Genes are given as human symbols even where the study used another organism, and not in the table's order.

Genes (9): CCR1, CCR2, CCR6, CCR7, CXCR1, CXCR2, CXCR3, CXCR4, XCR1
Column: ar2515.nxml--Chemokine_receptor
Caption: (C) in their molecular structure. These families are designated as CXC, CC, C, and CX**3**  Chemokine receptors with ligands relevant for arthritis and angiogenesisCXC chemokine receptorsCXCR1CXCR2CXCR3CXCR4C-C chemokine receptorsCCR1CCR2CCR6CCR7C chemokine receptorsXCR1C-X3-C chemokine receptorsCX3CR1

Paper: PMC2592799
